Paper: PMC9337233
Source: Rummagene, which extracts columns of genes from supplementary tables. Genes are given as human symbols even where the study used another organism, and not in the table's order.

Column: fgene-13-850089.nxml--Gene
Caption: prediction websites miRDB, miRTarBase, and TargetScan for target prediction. The results are shown in **Table 3**  MiRNA target gene predictionSORBS2PPATPTK2BRSBN1STAT6PER2FRAT2CHL1LATS2AVL9...
Genes (10): AVL9, CHL1, FRAT2, LATS2, PER2, PPAT, PTK2B, RSBN1, SORBS2, STAT6
